Source: Rummagene, which extracts columns of genes from supplementary tables. Genes are given as human symbols even where the study used another organism, and not in the table's order.

Genes (6): KIF11 ATR CDC7 ATM PLK1 FOXM1
Column: cancers-13-02774.nxml--Target

Paper: PMC8199752
